Source: Rummagene, which extracts columns of genes from supplementary tables. Genes are given as human symbols even where the study used another organism, and not in the table's order.

Genes (9): CTCF, GTF3A, MAZ, TBX3, TBX5, VEZF1, YY1, ZNF224, ZNF74
Column: v1.xml-Table_2-TF

Genes (5): HDAC3, MORF4L1, SNU13, U2AF2, WTAP
Column: v1.xml-Table_2-candidate_effector

Paper: PMC6734189
